Paper: PMC9160658
Gene lists read by software from the paper's tables and supplementary files (Rummagene). Names were converted to human gene symbols, whatever the organism studied; row order is not kept.

Column: fmed-09-840407.nxml--Unnamed_5
Caption: yet to be fully elucidated. The general information, histological and clinical characters of the **2**  Summary of organ involvement, gene type, treatment and response for patients with APHTPM3ALK-positive by IHCALK rearrangmentKIF5BCOL1A2TRIM33EML4
Genes (5): TPM3, KIF5B, COL1A2, TRIM33, EML4
